Paper: PMC6412088
Gene lists read by software from the paper's tables and supplementary files (Rummagene). Names were converted to human gene symbols, whatever the organism studied; row order is not kept.

Column: mmc2.docx-2-Marker
Caption: Supplementary material 2
Genes (12): MMP10, MMP9, MMP3, TIMP4, MMP2, MMP1, MMP12, MMP13, TIMP2, MMP8, TIMP1, MMP7

Column: mmc2.docx-3-Marker
Caption: Supplementary material 2
Genes (18): IL6, IL4, FGF2, CCL7, EGF, CCL2, IL10, IL9, IFNA2, CCL5, IL15, IL5, IL3, IL2, CSF3, CXCL8, CSF2, IL18
